Gene lists read by software from the paper's tables and supplementary files (Rummagene). Names were converted to human gene symbols, whatever the organism studied; row order is not kept.

Genes (17): PENK PAX8 S100A1 CD46 PHACTR4 FAM114A1 CPE SPOCK2 CTSW ATP5IF1 STAT4 RNF149 RNF130 GSTM5 MGST2 CYBRD1 SPC25
Column: mmc2.xlsx-cis-eQTL_marker_genes-cis-eQTL_marker_genes

Genes (14): OAF HLA-DQB1 GSTM3 CPE CD151 APOE DHFR DYNLT2B RNF130 LAPTM4B CLEC2D CCT3 CNOT6L NPDC1
Column: mmc2.xlsx-cis-eQTL_marker_genes-Unnamed_2

Genes (14): SWAP70 COPA ANAPC4 FCGRT PPA1 CTSW IL32 HLA-DMA HLA-DRB5 ATP5MC2 MZT2A CKS2 ATP5MC3 PPIC
Column: mmc2.xlsx-cis-eQTL_marker_genes-Unnamed_3

Genes (11): HLA-DQB1 CD151 ATP5MC2 CD59 TMED9 CLEC2D NINJ1 UCHL1 ATP5MJ CLXN SDCCAG8
Column: mmc2.xlsx-cis-eQTL_marker_genes-Unnamed_4

Genes (10): HLA-DMA MS4A8 RILPL2 ATP5MJ APOBEC3G CPE FLOT1 RAB31 NDUFC2 LRPPRC
Column: mmc2.xlsx-cis-eQTL_marker_genes-Unnamed_5

Genes (7): ACYP2 MRPL51 LRRC23 RILPL2 SDK1 CCDC167 RAB31
Column: mmc2.xlsx-cis-eQTL_marker_genes-Unnamed_6

Genes (7): C19orf33 CIB1 DNPH1 RAB31 CYBRD1 TSPO ATP5MC3
Column: mmc2.xlsx-cis-eQTL_marker_genes-Unnamed_7

Genes (5): APOE SUMF1 IL32 GET1 LAPTM4B
Column: mmc2.xlsx-cis-eQTL_marker_genes-Unnamed_8

Genes (5): APOC1 PPA1 MCC ATG7 RABL2B
Column: mmc2.xlsx-cis-eQTL_marker_genes-Unnamed_9

Genes (5): NLGN4X RBM6 FCGRT MRPL51 TSPAN6
Column: mmc2.xlsx-cis-eQTL_marker_genes-Unnamed_10

Genes (23): ACP5 CD40 THBS4 HLA-C HLA-DRB5 IL11RA GSTM3 HLA-A ADAMTS5 REN MT1A PLEKHH2 SLC47A1 SLC22A3 ERAP2 FLCN APOE CDK10 LPIN1 YEATS4 PDE4A AMH HLA-DQB1
Column: mmc2.xlsx-Fib_differentiation_gene_Drug-gene

Genes (9): HEBP1 ERCC1 GSTM3 ANXA5 ACYP2 MARK3 ENOSF1 ASPH APOE
Column: mmc2.xlsx-ATRNL1_KCNIP4_Fib-gene

Genes (1516): KIF6 MRAP2 TDRD6 PGGHG HLA-DQB2 MLST8 CPXM1 NUCB1 SMIM47 CLTRN ACCS KLK6 SARS2 UCHL1 ATP13A4 MAP2K5 CD46 PSMB7 ZC3H8 DNPH1 DOCK7 YEATS4 RUFY1 C4A NPIPB8 SLC25A51 DTD1 ZNF471 MTG1 PCNX1 DCAF13 CHRNB1 ALDH8A1 ZNF501 MSH3 CCDC110 CYP4V2 AGAP4 ADRA1A POLR1B DENND11 IQGAP1 CCDC77 ERV3-1 RAB29 TRDMT1 NUP210L LAMP5 ZNF208 LRRC23 EMP2 PSMC5 RABL2B TJP2 AGAP6 ZNF519 GUCA1B NDUFAF6 ATP6V1G2 CROCC LRCOL1 CEBPZ ANGPTL5 CENPX CCT8 QDPR WDR35 RADIL RMI2 SLC5A11 SPATA20 ST7L SRD5A3 EXOSC6 TIPIN TMEM9 CHPT1 DPYSL4 TULP1 NMRAL1 MTERF4 TOX3 ERAP1 ZNF320 SEC24B NUTM2A MRPS9 VSX1 CCHCR1 HSD17B14 SIRT5 GLE1 POLR1D OR2B8 RHBDL1 NUP54 KLK10 SKOR1 SVIP DEF6 CAVIN3 CDC26 MTMR1 CCDC122 HDAC10 HLA-F RNF213 IL17RD XPNPEP3 LY75 TSNARE1 GOLGA8O GTF2A1L LDHC NSUN7 LIG3 LRRC61 TELO2 CKS2 PLAC8 TXNL4A SHPK ZGRF1 GRID1 USP6 NBPF3 FAM184A ZNF749 NDUFAF4 SLC6A1 MDGA1 CLMP SLC36A1 SLC39A10 SLMAP PRH1 CHRAC1 FASTKD1 GNG10 CRISPLD1 TUT4 FRRS1L TMCO6 TRIM4 CCDC154 IFI27L2 SUSD4 HLA-C QTGAL OXCT2 D2HGDH NAGA SPINK2 ANKRD36B WARS2 ODAD1 TMEM129 NPHP4 SLC66A1 RRP7A ZNF391 DENND2D SH3YL1 KLHL7 SYT7 F7 TTLL11 TCEAL7 KNSTRN ZNF507 SEPTIN12 APIP PCDHB9 CRLF3 ZNF717 SAMD9L GOSR2 SLC16A14 TOGARAM2 FAM3C POC5 S100A1 RCVRN GATD3 PENK TSPAN10 IL17RA MZT2A TRMT44 GSDME DROSHA IRAK1BP1 NUDCD3 RPL12 XRCC1 CFAP70 SOHLH2 NPFFR1 NINJ1 HAGH VPS53 ZNF778 SLC22A3 TP53RK KRABD2 SLC22A16 P4HA2 NOMO3 HSD17B12 CCL24 PSMG4 CERS5 TTI1 IQCN KHNYN CPZ GNMT C6orf163 TARS3 NAT8 B4GALNT3 MYL5 PHLDB3 ZNF736 LDLRAP1 THOC5 APOBEC3G FIS1 CLEC2D AHI1 TAMM41 RPS18 SAMM50 DHRS4L2 NOS2 C10orf67 TNFRSF13C BLVRA ABCC6 NEIL2 CLHC1 MFF PCDHB11 GFM1 GHITM HTATIP2 GATC KIF3A VAMP1 DNAH11 BTF3 WDR73 MIF MRPL51 MARCHF1 SAMD12 TMEM161A THNSL2 SLC5A9 OR5K2 POGLUT1 RPS28 HEBP1 MRPL41 GTF2H2 FAM228B CPNE1 PNMA8A ALS2CL KCNH2 PWP2 ZNF514 CCDC57 CLEC12A TRPC4AP AMT PLPP2 DLG5 STX19 ANGEL2 SLIT1 MRPL18 TNNI3K SERPINA5 RIBC2 PPM1F CEP68 ASNSD1 GSTZ1 TEN1 NDUFS5 ADGRE5 SERHL2 LOC441239 DEMA1 ANKRD36 RAD17 TRIM69 ANXA5 PLEKHA1 MRPL20 ARMS2 DDX31 RHD HFM1 PLEKHH2 MGST2 FCGRT MROH2B LYRM9 BAG5 PPFIA1 INPPL1 BEX5 CCDC181 ATG4B ARL16 SPATC1L AP3S2 XRRA1 MAEA POGLUT3 ABCB4 CCDC125 LCLAT1 PCMTD2 LRRIQ3 LRMDA TRIOBP CYB5R5 ZFYVE19 ANO5 GOLGA8R FPGT TOR1B DGCR2 CRYZ NUTM2E ANKRD35 SFT2D1 ZRSR2 ENDOG CASP7 SLC47A1 VXN CAPS2 SCIMP HLA-DQB1 PPFIBP2 ZFP28 AKR1C3 CHAF1A LRRC37A ZNF660 GOLGA8M CSTB VPS11 C9orf72 STPG1 TCEANC2 DRAM2 CLCN7 H1-7 AGA ZFYVE28 VAMP4 RPL9 GNB3 BTN3A1 FLYWCH1 ZNF839 CDK10 GPX4 RHCE TAP2 ECRG4 ARHGAP1 CLCNKA CAPN9 ODAD3 TTC14 WFIKKN1 PGM2 PEX7 IL7 PTTG1IP PAAF1 MCOLN2 ZNF561 NLRC3 PGP TRIP11 TRMO GDI2 MAPK12 SEC31B CCDC66 HAUS1 RNF149 IMPA2 ADA2 OSGEP CFAP44 CNIH1 SPDL1 NCKAP5 TMEM221 KANSL1 MASTL XAF1 HEPHL1 BNIP1 CCAR2 PRPF4 STXBP6 CLBA1 MCC PRELID3A OSCP1 DNA2 ATP5MC2 MRPS26 CARD11 GRK4 ACYP2 SPTBN5 CAPN12 TVP23A SPDYE5 TBC1D26 CPT1B SGF29 SAP25 TNKS2 MUC20 PTGR2 CCT3 GIMAP2 ZNF556 FAM227A GOLGA8A LAPTM4B MAP3K10 REELD1 CBY1 FBXO15 ADAM32 GSTO2 NPIPA5 TRIM66 QRSL1 PEX6 FANCA DPH1 PSPH U2AF1L4 PAX8 PPP2R1B RDH13 ZNF528 MED28 ORMDL1 RFT1 COL24A1 IQCB1 SKIC2 NQO2 FBXO6 STAP2 CEP104 SURF6 RGPD8 CENPU GPR35 PLCE1 MGMT H3-3A PDCD1LG2 SLFN5 EMC1 ARRDC1 ELAC2 RNF212 ZNF669 JAKMIP3 PILRB BPI DOP1A TUFM CALHM2 IQSEC3 ODF2L CMC1 MRPS10 ATP23 ARHGEF19 PSRC1 BSG GTF2F1 ANAPC4 NEK1 DHODH KHDC1L ZNF786 IFT122 HSD17B11 SLC28A2 PYROXD2 DDO TBX6 FCRLB VSIG8 LARP6 ING5 ZNF559 TAS2R4 GATAD1 DUS3L PSMD2 GSKIP METTL18 ZNF181 STRN4 DAB2IP STYXL1 AXDND1 PIWIL1 SLC41A3 SP140L ZNF454 ZNF100 SERPINF2 DNAJA4 TTLL12 STX2 SLC25A26 SPMAP2L KIAA0753 NEMP1 REEP2 LYSMD4 YBEY CCDC91 MYLK4 PKDREJ ENOSF1 MAT1A FSIP2 DISP2 HMBS CRELD1 SLC26A1 SIRAL2 ECI2 PM20D1 ZNF587 FOXD4 TEKT3 KANSL2 DSCC1 NUTM2B GGCX ZNF600 ASCC3 HYAL3 FAAP20 MRI1 ZNF648 PLGLB1 GRK3 EFHB ARFIP1 CDH15 UCMA PRR12 SYPL2 SLC25A27 PTGR1 C19orf33 LASP1NB CARS2 TMTC4 MROH6 NME7 ZNF584 FBXO25 XKR9 KRI1 CKAP2 MARCHF2 LRRC19 NUCB2 SURF1 DYNLT2B SASS6 ASCL5 IFT38 SCRN2 G6PC2 MCF2L ZNF713 TMEM204 ZNF575 ASAP1 FREM1 MPPED1 HELLS RMDN1 ZNF217 MOSPD2 FANCE WDR90 KRT12 CEACAM19 VPS8 SUMF1 CCZ1B CYP2A7 MICB KREMEN1 CLUL1 NARS2 NDUFC2 L3HYPDH ATP5MJ THSD7A LOC128966744 FARP2 RFC4 KCNJ5 FFAR1 SEPTIN1 EBPL MRE11 PITRM1 IGHMBP2 TMEM230 RSPH3 NSUN6 A4GNT TEX14 KCNH1 NUP107 CHEK1 TH NUP43 CCDC40 NME2 DYNC2I1 GTF2IRD2 ZNF304 HRNR MT1A TRAP1 TRPV2 PMS2 PLA2G4C SPRR2B PEX5 HEBP2 PRSS35 WDR18 FAAP24 ZNF665 PLA2G4B POLR2J2 PIGP ZFP57 ACHE IL18BP PRR4 ZP3 ARHGEF39 POMZP3 CD40 THOC3 MANBAL ATXN7L2 SPG21 GALNT8 SULT1C2 CDO1 CDK11A TXNDC15 PON1 GPR78 THBS4 ANKRD27 LONP1 LY6G5B PIK3AP1 RBM23 POM121 NPIPA1 CRIPTO ACTR1B NSA2 BIVM PIGX SLC9A3 TXN ATG10 VPS9D1 AS3MT NPLOC4 ZNF730 TMED9 ITGBL1 TEX9 BLOC1S2 TMEM8B PACC1 GIGYF1 TRIO APOL4 ATG7 ZNF30 RNF166 ZNF25 RPA2 STMP1 SMAD9 GOLGA8N DZANK1 DNAJC18 METTL27 PPIL2 PPIL3 ZNF404 ACTR8 TTC4 HEATR3 LSG1 AVEN GRSF1 SEMA6C FLOT1 LIMK1 LNPK TIMM44 SLC25A39 KCNK2 KNOP1 FKRP SNX19 DHX58 RPA1 SLC39A6 APOC1 DDX11 EPHX2 GOLGA6L9 RNASEH2B JMJD8 FBN2 IMP4 ACO2 RBP4 BAK1 ZFAND2A PILRA C17orf114 MS4A15 PIGB FBF1 TRAPPC4 AMH PGPEP1 MTRF1L NUP85 ERMARD TPRA1 RNF186 COA1 GUCA1C RASIP1 MORN4 INPP5B TMEM80 ASAH2B TRIM2 PPP2R3C RPL8 PPIC SYT15 DNAJC15 DCT CARD9 MX2 NAPRT ENTREP1 DISC1 STAT4 SRR ECHDC3 OLFM2 NFYA GEMIN8 INPP1 INTS1 GGH LPIN1 CENPP OGFR SFXN4 ZC3H3 ATXN3 IGSF9B CSGALNACT2 PCSK4 ZNF69 MGRN1 CDK3 REN ZNF436 ZFP69 CAMTA2 GMPPB SLC35E2B CDC16 STOX1 ARL17A TACC3 A3GALT2 MRPL34 SPC25 ANKRD9 LTBR CARD19 ALDH9A1 PHACTR4 APAF1 LIAT1 LSMEM1 ZXDC WDR97 TUSC3 ACP6 DCUN1D4 NPAP1 ACAD9 MCM3AP RILPL2 FAM228A TAF1C AQP11 BRIP1 BLTP3A FANCG ZNF177 ZSCAN18 MTHFD1 SPIRE2 AMPD3 CENPQ NPRL3 RNASEH2C CDC14A ANKLE1 ZNF334 ALDH16A1 NALCN KLKB1 RAB17 DZIP1L IFIT5 GPR17 C2orf72 SFMBT1 ZNF605 ADAM22 UBOX5 DUSP9 CCDC167 ADORA2B LRPPRC ZSCAN26 TBKBP1 CHURC1 HDHD3 SLAMF8 PRDM15 SEPTIN2 ZNF135 EEIG2 AMACR CCDC50 PTGDR DRC2 RPH3AL ESPNL MUC4 SLC25A34 SAT2 SAR1A IKBIP MALRD1 POFUT3 OAF WASHC1 STXBP4 ZNF500 RAB24 WDSUB1 CIB1 NSFL1C CEP290 ADI1 TIGAR HSD17B13 GPATCH1 C1QTNF6 COL26A1 SWAP70 SLC6A3 EFHC2 PPDPF TCN2 ZNG1B SMLR1 RGN LCA5L TTC12 P3H3 GSTM5 TC2N ATAD3B CDIP1 PNPLA7 MPDZ ZNF132 SSC4D RRM1 ASB4 CLCNKB NUDT2 SPOCK2 MED12L PSMG2 EFCAB13 ABCA6 ZNF101 CLDN15 ITGB3BP FAM153A KIF21A TBCD PSORS1C2 SLC16A4 IL32 YPEL3 TMEM144 FES PPCDC ATP8B3 CYP2W1 MIPEP SCAPER BRD3OS THAP5 CAST ZNF124 ZNF738 TVP23B TMEM187 EMC9 LGALS8 PCDHB8 ARHGEF26 MRPL48 LIMD1 RPS23 MAP3K11 POLR1A CNTLN NFRKB DRC8 CZIB ATIC FIRRM CDH23 TPGS2 AMPH FGF17 ZNF77 CSE1L CFHR3 PHYHD1 CCDC32 UTP4 RAD9A WDR11 SNAP29 DGCR6L SLC6A16 EPB41L4A SEC16B ZNF155 CBLN3 PIR OR7D2 CNGA4 CAPN8 WDR5B ZDHHC4 REXO5 EXOG SIRPB1 ITM2A BKGD ITIH4 GOLGA8B FN3KRP IGSF8 LOC124902694 ZNF880 ZNF426 METTL26 OR3A2 OCEL1 RPSA NME4 ITPA FOXRED1 ZNF112 CRYBB2 TSGA10 NMRK1 SDK1 POU2F3 ZNF160 TSPO SMS JPT2 DDT TESPA1 SNX16 ASB1 APOL6 TTC32 MSH6 WDR27 FAM174B ARHGEF5 MTHFSD ZNF496 MX1 BTN2A2 HLA-DMA ZNF555 SH2B2 NPIPB12 RPL36AL MXRA7 WRAP73 EBF3 CDCA3 PEX1 RNF112 ZNF232 GUF1 MRPL21 BEGAIN GSTM3 LONP2 CAT CENPM ENTPD5 SEMA4D RSPO4 NLRP1 CFAP57 CDRT4 TOMM7 ZNF396 AP3B2 BDH2 PRSS16 RTCA TIMM10 FAM194C SLC19A3 GALNT10 ZNF34 ATP5MC3 CTNND2 LRRC2 POLM ANKRD65 LRRC56 ZNF718 SEMA6D APOBEC3D TBL2 TRAF1 VAPB TMEM216 TMEM44 HLA-DOB HLA-DRB5 ELP1 CLXN RBM19 LCN12 AKTIP LNP1 LYG1 CASP9 NOL6 AQP4 EIF2D MSH4 ZNF593OS MAPK13 CARD14 GAA ACBD4 LIPT1 TSLIG3A CD5 CGGBP1 POLR2E CCDC82 PRPF6 BTBD16 SMTNL1 SLC35F5 HLA-DQA2 RPUSD3 TOM1L2 GLIPR1L2 NME1 ARHGEF35 ACTMAP ANO7 CERS4 ITIH5 C15orf40 SMAGP ENGASE STON1-GTF2A1L NAPG KANTR NTPCR EIF2B2 SULT1A2 CBS AGAP9 CTAGE15 LSM7 SLC7A9 LINS1 GHRL PROCA1 ZNF567 EYA3 TSPAN6 NDUFA10 SAXO2 SPSB2 GCK FAXC PRMT7 C19orf44 CDK5RAP3 CCDC69 SYCE1L VWC2 KLC1 ABHD12 CYP4F11 ADAD2 NUP42 B3GALT1 GBP7 CNNM1 FOLH1 TTC23 WNT5B RALGAPA1 TCTN2 PCDHB10 ACP5 FOXN2 WASHC2C C1orf174 DPY19L2 FAM114A1 RSU1 ZNF322 PEAK1 DNAJB12 RTL8B MRPL23 GSDMD MEIOB HELB SLC22A31 DIS3L TAS2R43 TMEM50B WDR75 TMEM17 GLIS1 TM2D2 DRICH1 PCGF3 VAPA PACRG LARS1 CNGA1 NT5DC3 ZNF257 ZNF266 KHK LRRC39 CCDC92 NPIPB2 PPIE PSORS1C1 ARHGEF16 PINLYP ASPG ITGA1 HSFX1 ATP7B CCDC116 GOLGA6L4 NARF WDR17 GNPAT TTC38 CHCHD2 METTL2B ERCC3 FZR1 UPK3BL1 GPX7 DMRTA1 MICA NT5C3B UBB SLC67A1 CCZ1 UTS2B ICOSLG ERCC1 DNMBP CYBRD1 BARD1 NMT1 ZNF107 HLA-A IFT74 GXYLT2 IFNLR1 SLC13A4 COQ5 GBP3 SETD9 KIAA1143 NADSYN1 AGER CTSW ADSS1 CFAP410 DNAH7 VARS2 ANKK1 RNF130 MAN2C1 KLHDC4 CEP44 ZNF90 NELFCD CPLX1 POLI MCTP2 MRPL43 LRRCC1 GTPBP10 CTU2 MAP9 LRP12 SMARCE1 ZNF548 CYP2A6 PDE4A CA10 PSMF1 GOLGA8H ATRAID ZNF589 CEP63 NCKIPSD RWDD3 RFX8 KYAT3 ADAMTS5 NPHP3 TAS2R20 TRIB3 ZKSCAN3 PARVB TMEM232 CPSF1 SERF1A C1QL3 STEAP2 LARS2 FITM2 BORCS7 DAGLB C1orf167 TOX4 PPA1 BHMT NDUFA6 WBP2NL RWDD2B SMIM19 SEC61G SDCCAG8 UBQLNL RNF113A ZFP1 PLEC BEND6 HSD17B10 CLEC4F PPA2 ETFDH NAAA AKR1E2 FTSJ3 CES1 RAPGEFL1 RPS26 CHMP3 UROD XPO4 FTCD ATP5IF1 PCBP3 FKBP7 FBLL1 ADAMTS13 SNX32 AFG2B ZNF83 MS4A14 SNRNP25 SARDH XRCC3 THBS3 GPR108 CTTNBP2 SIGLEC16 ASAH2 SF3A3 FTCDNL1 HPCAL4 ERVK3-1 CD59 CD151 GCC2 DNLZ RHOD IL11RA NSUN2 ERAP2 CIAO3 IDH2 ZSWIM7 C4BPA RBL2 SNRPD2 MSH2 ZMYND12 SMDT1 MYOM2 GSTT2 CWF19L1 XRCC2 MARK3 RAPGEF4 RAB31 INPP5E ZNF468 LRRC37A2 PTPN13 CFAP91 HEY2 MERTK HOXD3 TRPV3 KAT8 ARL14EP RASA3 YTHDC2 EIF2B3 DCXR ZBTB32 DDX55 CPE INTS11 UVSSA HSD17B8 SLC35G1 TAPBPL CPXM2 ADAT1 GSTT2B FLCN NPDC1 AKAP3 ABCF2 LYNX1 DDX59 PNMA6E DHFR ZNF429 OR52N4 STK33 DTX4 BMPR1A HAAO FAM9C MYOF NLGN4X BRICD5 NUPR2 SPDYE18 NT5C3A DKKL1 MAPDA STBD1 TRPC4 ZNG1A EIF2A BBOF1 ASNS TNK2 HAUS4 SLC25A41 EPG5 ELP3 INO80E ZNF223 FAHD1 RAB40C SLC68A1 BBS2 CFAP119 OCLN APOE MRPS7 BIN3 DECR2 ANAPC13 SAXO5 DDX1 KIF25 PDZD8 DHRS1 KRT32 PIANP MS4A8 MED24 CEP192 SLC4A5 LDAH DCAF4 MLC1 FXYD2 SH2D3A TMEM125 FLG DBF4B TEKTIP1 NIPSNAP3A GSDMB RBM6 CNOT6L CNKSR1 LCORL SHMT1 FIGNL1 MCF2L2 SUOX CLEC18A PRKAB2 FNDC10 COPA WFDC3 ASIC1 LRWD1 ART5 MTHFS ASPH GET1 SP1 P2RX6 PRRG3 NUDT13 ZSCAN23 PRPSAP2 PIGN ZNF302 ZNF419 ABO BTN3A2 C1GALT1 STAC SIGIRR ZNF534
Column: mmc2.xlsx-cis-eQTL_results-probeID

Genes (1500): LNP1 VAPA HPCAL4 ABCF2 ERAP2 AMT BAK1 RFX8 GNG10 ZNF561 CEP290 SLC67A1 TIPIN TRIM4 RNF149 ATP13A4 MAT1A CCDC154 CNKSR1 MRPL18 CCDC91 KYAT3 XRCC3 CRLF3 DPY19L2 RAD9A PEAK1 RPH3AL MRPL43 APOC1 INPP1 CCT8 XRCC2 ANXA5 FAAP24 RPL9 MROH2B RCVRN CYP2W1 POLM ALDH16A1 SLC25A26 TMEM144 NAAA ADRA1A NINJ1 ABCC6 CLEC4F FASTKD1 BTBD16 CENPQ STXBP4 C10orf67 A3GALT2 ZNF304 BKGD RPS26 AS3MT C1QL3 MEIOB GPR108 SIGIRR TUT4 ACP5 NCKIPSD ZNF528 RUFY1 PAAF1 MAPK12 ZNF519 TEKT3 ARMS2 ABHD12 NUCB2 ZKSCAN3 DCAF4 NFRKB LRRIQ3 MT1A SYT15 ZNF468 CLCNKA CDK10 DHFR TAS2R20 DAB2IP LCORL TBCD FTSJ3 SLC25A39 ELP3 CEP63 RAD17 SULT1C2 TUFM ANKRD27 DISP2 FPGT IFIT5 FAM228B MARK3 PHLDB3 GOLGA8M GPX4 UCHL1 ZSCAN18 MROH6 BBS2 SAT2 STYXL1 NOMO3 NME1 JAKMIP3 TBL2 CDRT4 COPA LAMP5 MTHFSD PPA2 CPZ INPP5E DSCC1 ATRAID P2RX6 TTLL11 SMARCE1 EXOSC6 RSU1 GRID1 STOX1 FRRS1L HLA-DRB5 TRPV3 NSUN2 FBXO25 ARL14EP SH2B2 TEN1 MXRA7 LIAT1 FBLL1 CIAO3 PRPF6 EPHX2 PSRC1 APOL4 CES1 ART5 GBP3 BTF3 PPFIA1 RNASEH2C LSMEM1 TRIB3 RASA3 SETD9 TRAP1 WDR17 RNF112 THBS4 GMPPB DNLZ TELO2 HFM1 CALHM2 PRSS16 VSX1 POLR1B RAPGEF4 SLC41A3 TMEM161A GBP7 GOSR2 FAM153A PCDHB9 PLEKHH2 U2AF1L4 AGAP6 SLC35E2B RAPGEFL1 HLA-DOB ZNF124 CPT1B FIGNL1 ARHGEF5 PON1 ZNF302 MED24 NAGA LRPPRC GSDME SLAMF8 MCF2L2 GSTM5 HSFX1 IL11RA NUTM2A GXYLT2 PRKAB2 FOLH1 DBF4B L3HYPDH SHMT1 MAP3K10 DPH1 FAXC TRMO A4GNT ZNF177 ITGA1 ZBTB32 ZNF718 F7 PLEC ATP8B3 RHD CNGA1 WDR27 BIVM CCL24 LCN12 CKS2 DOP1A GNPAT ARHGEF26 SLC16A14 FAM174B GSTZ1 SLC5A11 GLIS1 ZNF736 ZXDC VXN BSG INTS1 LARS1 XAF1 FAM3C CTTNBP2 KCNH1 SLC25A27 LSM7 GET1 ANKLE1 ZNG1A PLA2G4B KANSL1 ZNF669 FOXRED1 CCDC57 CEACAM19 CASP7 DISC1 REEP2 MICA SLC25A51 ATXN7L2 PGM2 MCTP2 PPP2R1B ICOSLG PGP TPGS2 GALNT8 H1-7 CCDC82 ECHDC3 OSGEP ZFP57 NPIPB8 IQCB1 SVIP ASNSD1 PTGR2 ASCL5 DCUN1D4 KIAA1143 NPHP3 PEX7 GOLGA8A CAPN9 ZNF717 NCKAP5 ECRG4 ANGPTL5 SPG21 LRRC2 ITIH5 ZNF436 HSD17B13 HLA-DQB2 GAA CERS4 RWDD2B TAPBPL BRIP1 ZNF587 SMIM19 MRPS9 TVP23B NME7 CRELD1 MCF2L MRPS26 FOXN2 SLC6A1 SLC36A1 PCMTD2 GSTM3 ZNF496 POLR1D ITGB3BP RDH13 POLR1A ANO5 CHCHD2 MRPL48 BTN3A1 ZNF730 HLA-DMA PWP2 DENND2D CCAR2 GATD3 PKDREJ GGH SULT1A2 TMEM204 CBS LDHC CLEC18A KCNK2 MSH4 ALS2CL THAP5 MICB SLC28A2 WDR18 TMEM8B CCDC125 TSNARE1 CYP2D7 NLGN4X FOXD4 GTF2A1L BDH2 ASPH FBF1 NQO2 CFAP44 XKR9 D2HGDH TNFRSF13C CLMP RASIP1 BTN2A2 BTN3A2 DLG5 TRIM66 CHPT1 SCIMP SAP25 CDC16 GOLGA8O TMEM80 RNF212 DEF6 VPS53 WDR90 CYP2A6 ATP5IF1 IGSF9B OCEL1 CAMTA2 ZNF426 VSIG8 CNGA4 C19orf44 PILRB CHAF1A MRPL21 MRPL23 IFT74 SGF29 NMRAL1 POLR2J2 SNAP29 TAS2R4 PACC1 PDE4A ASIC1 ADAM32 PCSK4 ZNF34 MRPL34 GOLGA8N CCDC77 SNRNP25 NSUN6 SPDL1 ZNG1B ADAD2 ZSCAN23 MED12L RPS28 P4HA2 NDUFAF4 ZNF567 SURF6 CHEK1 ANKRD36 LRRC37A SDCCAG8 DDX59 PRPF4 PSORS1C2 ZNF839 EXOG RRM1 NAPRT TMEM17 SP1 ZNF320 IFNLR1 TMEM44 METTL2B DECR2 WDR5B WNT5B TMEM125 ZNF749 RADIL METTL26 XPNPEP3 CEP44 MPDZ OR7D2 NIPSNAP3A ST7L RGN ACTR8 PRR12 BRICD5 ZNF500 B3GALT1 NT5DC3 STMP1 CKAP2 MERTK SERF1A AKR1E2 ZNF555 SMAGP PIGB ARL16 KCNH2 TIMM10 GATC KAT8 PLA2G4C PTPN13 MS4A8 TEKTIP1 NPIPA1 POGLUT3 MSH6 AKTIP NUP210L POC5 TCN2 SEMA6D ZNF556 SLC25A41 LPIN1 GTF2F1 FTCD LONP2 PINLYP EIF2A HTATIP2 DYNLT2B CFHR3 FAM47E-STBD1 ADAT1 FREM1 MDGA1 ASNS ABO PSORS1C1 FLYWCH1 QDPR RPUSD3 ZNF160 TC2N ARL17A ASB1 LRRCC1 TSPAN10 DNA2 SERPINA5 EYA3 PRPSAP2 CDK11A HEY2 NBPF3 MTRF1L ANKRD36B MAEA TTC38 HEBP1 ZNF257 HDAC10 GOLGA8R RHOD CCDC40 MSH2 PSMG2 CFAP57 CPLX1 PIGN ZNF217 DDX55 NDUFAF6 FGF17 ANGEL2 ADSS1 POLR2E TDRD6 ZNF605 TMEM221 ASAP1 MUC4 PILRA PPIL2 MED28 DRC2 WBP2NL AMPD3 FAHD1 VPS11 ZNF132 MORN4 SLC39A10 C2orf72 CDK5RAP3 NME4 FFAR1 SAR1A SLC22A31 IMPA2 FLG GSTO2 TH NUCB1 FARP2 CDH15 GSKIP CYBRD1 PAX8 ZNF548 ZNF101 SWAP70 NUP107 NUTM2B VAMP4 NPDC1 GHRL CARS2 LTBR NAPG CROCC SRR TCTN2 CCDC32 CERS5 PPIE SARS2 CFAP410 NUDT13 CYP4V2 NUP54 MZT2A MAP3K11 GCC2 PIGP FAM184A PARVB IMP4 CDIP1 GTF2IRD2 ATG10 SLC47A1 THOC5 CTU2 GUF1 BEGAIN SLC68A1 ZFYVE28 PIGX FTCDNL1 ARHGEF39 LYSMD4 MAPDA MALRD1 ZNF880 ZFP69 NUP85 CENPP TBC1D26 LSG1 RAB29 YEATS4 SIGLEC16 ZNF25 ZNF559 VPS9D1 TMCO6 DNAJC18 SSC4D PPP2R3C ACO2 NUDT2 MCOLN2 GRSF1 CD151 NPAP1 RBM6 G6PC2 ZNF266 VARS2 HAUS1 TOX3 TBKBP1 SPINK2 OLFM2 FCRLB HEATR3 ZNF660 GEMIN8 CHN2 PGGHG COL26A1 CGGBP1 OR5K2 SMIM47 RHCE PSMC5 ACHE KHK TUSC3 THNSL2 KRT32 CRISPLD1 STX2 ACTR1B GIMAP2 SKOR1 SAMD9L ALDH8A1 MLST8 ECI2 AMACR DRICH1 BEND6 RBM19 METTL27 LRRC23 SLC4A5 CCDC50 TBX6 SYCE1L ADAMTS5 CDH23 TTI1 TTC23 LRP12 SPMAP2L ZNF396 LIMK1 DGCR2 FES CHURC1 EEIG2 ZNF334 TOGARAM2 RNF166 TSPAN6 IFT122 ABCA6 LIG3 MGRN1 CHRNB1 NLRP1 INO80E FIS1 SAXO2 CIB1 IQSEC3 MRPS7 DAGLB AMPH RNASEH2B NPHP4 RNF113A ODAD1 PPA1 DNAJA4 TARS3 FAM228A GSTT2 CARD9 MSH3 TSGA10 LCA5L MAP9 JMJD8 INPPL1 SCAPER GLE1 STXBP6 ANAPC4 SPIRE2 ACYP2 LDAH GNB3 EIF2B3 ZNF778 KRT12 NLRC3 LRMDA GALNT10 PLAC8 CDC26 MGMT TRPV2 SPC25 TNNI3K TAP2 NMT1 SLC19A3 XRCC1 GPX7 XRRA1 ERMARD POGLUT1 NOL6 SEC16B MOSPD2 PTGR1 SFT2D1 ZNF107 TNK2 EMC9 CENPU ZNF391 RNF186 RTL8B ENGASE ZC3H3 C1QTNF6 ARHGEF35 APOBEC3D CAPN12 PLCE1 USP6 TACC3 KNSTRN ZNF322 SFXN4 TSPO DHX58 DUSP9 SOHLH2 TAMM41 DRC8 GDI2 NDUFS5 ACP6 MX1 SAMD12 ETFDH BLOC1S2 RPA2 FANCA CD59 GSDMD MLC1 FLOT1 CSGALNACT2 DTD1 TMEM50B SERHL2 MRPL20 CENPM STON1-GTF2A1L PLPP2 C1GALT1 SLC25A34 CRIPTO HLA-DQA2 EFHB UBQLNL NFYA SMLR1 TJP2 KRABD2 LIMD1 PEX6 EIF2B2 ZNF100 NUDCD3 C9orf72 HELLS PIWIL1 LRRC37A2 TAS2R14 HLA-C IRAK1BP1 UVSSA CEP192 RNF213 ASAH2B KIF3A H3-3A FLCN ASB4 DNMBP SKIC2 ENOSF1 ATXN3 EMC1 TIMM44 FCGRT IKBIP HDHD3 PSMF1 MTMR1 SLIT1 GOLGA6L9 RPL12 SUOX ABCB4 GGCX RPSA CLUL1 FBXO15 HAGH ZNF419 MANBAL TOM1L2 MCM3AP NOS2 CCDC110 ASPG AFG2B GRK4 SURF1 SPTBN5 SARDH MYLK4 ATP5MJ SERPINF2 CYP4F11 RALGAPA1 CCDC66 CLDN15 KLK6 ZFP28 DNAJC15 TCEAL7 ZNF232 PPIL3 CARD14 SUMF1 CPSF1 LDLRAP1 OCLN TCEANC2 CD46 CFAP119 TMEM9 VPS8 ERV3-1 ERVK3-1 EFCAB13 LYG1 GLIPR1L2 SFMBT1 KLK10 DUS3L SH3YL1 NADSYN1 MAPK13 MMP23B ZNF223 ZNF665 APOE SPOCK2 UTP4 WASHC2C SLMAP STAT4 CD40 NEIL2 UROD ARHGAP1 FITM2 SIRPB1 CPXM2 WDR97 CSTB MRI1 MYOM2 NT5C3B PRH1 ZNF429 TMTC4 ARFIP1 PLEKHA1 SLC13A4 TMED9 SLC7A9 ATIC CLEC2D CA10 TPRA1 RWDD3 ALDH9A1 ZNF254 RMI2 ZDHHC4 LY75 CAST PCDHB11 XPO4 DYNC2I1 LGALS8 ZP3 KCNJ5 SMDT1 TNKS2 P3H3 IFT38 BAG5 CFAP91 IL17RD SNRPD2 FAM227A RGPD8 CNOT6L CMC1 DDX1 PRDM15 BBOF1 ZMYND12 BMPR1A CFAP70 PRRG3 AKAP3 KIF6 MPPED1 DDO RNF130 RPL8 TXNL4A RTCA SEMA6C DOCK7 TAS2R43 IL32 BARD1 AGAP4 DRAM2 RFC4 TM2D2 PDZD8 COL24A1 CLCNKB BRD3OS C4BPA ZNF69 C4A ANKRD35 RSPH3 NSA2 MTG1 TSLIG3A INTS11 HOXD3 PIR SLC16A4 HEBP2 EIF2D STAP2 PTGDR ERAP1 GFM1 CEP104 WDR73 PENK CPNE1 SLC9A3 ITM2A HELB VWC2 DTX4 ENTPD5 TP53RK KHNYN TIGAR PPIC SUSD4 MFF ATP5MC3 RAB17 TRIM69 PPCDC CCDC122 ODF2L ZNF501 RBP4 NSUN7 COQ5 TOMM7 NPLOC4 ANAPC13 PCGF3 LRWD1 PEX1 ADAM22 RBM23 PEX5 MYOF KANSL2 SLC35F5 EBF3 IL17RA OR52N4 TMEM187 TOX4 GPATCH1 ZNF30 DIS3L TCEAL6 SNX32 PCDHB8 FBN2 FZR1 SP140L REN IDH2 BLTP3A HLA-F SYPL2 CPXM1 SPSB2 TXNDC15 SLC26A1 SMAD9 NMRK1 CWF19L1 COA1 KLHL7 PNPLA7 PSPH ANO7 ARHGEF19 PGPEP1 NDUFA6 ZNF83 TEX9 NME1-NME2 S100A1 CLBA1 ZNF786 APAF1 MIPEP EBPL MASTL ENDOG THBS3 GUCA1B POLI WDSUB1 ITGBL1 AQP11 CCDC92 MTHFD1 SF3A3 FSIP2 HAUS4 TMEM129 CTNND2 DHRS4L2 UBB SAMM50 NPRL3 NPFFR1 C19orf33 STPG1 MRE11 FAM114A1 NUP42 AKR1C3 ZNF471 TEX14 PSMG4 LRRC61 THSD7A DNAH11 TRIM2 HLA-DQB1 TRDMT1 CZIB ERCC1 RBL2 SPATA20 ATP5MC2 BEX5 RAB24 NELFCD ORMDL1 CARD19 ZNF514 ZNF738 HAAO MAN2C1 ITPA STEAP2 GOLGA8B CLCN7 NALCN MRPL41 DCXR PPM1F FANCE ACCS CTSW GRK3 NEK1 ZNF600 ODAD3 GOLGA8H SLC22A3 ATG7 HEPHL1 TULP1 SLC35G1 SLC66A1 HSD17B14 SASS6 PACRG DHRS1 TRAF1 STK33 CDC14A FIRRM CBY1 WRAP73 IQCN DDX11 NUPR2 ZFAND2A TMEM216 ZNF589 CCZ1B ACAD9 SH2D3A EMP2 CAPS2 METTL18 ZFYVE19 RABL2B CASP9 MYL5 PYROXD2 DDT DKKL1 ZNF404 ATAD3B HSD17B12 KRI1 SCRN2 BPI CNNM1 DCAF13 HSD17B10 TRIO LARS2 ITIH4 DDX31 BHMT AMH GSDMB ZSWIM7 CRYBB2 CLEC12A PNMA8A SHPK KREMEN1 SLC5A9 DEMA1 POFUT3 SLC39A6 GOLGA6L4 FAM9C KLHDC4 PHYHD1 KNOP1 DNAH7 GTF2H2 RPA1 DCT AXDND1 WARS2 HMBS ARRDC1 RHBDL1 HSD17B11 CYB5R5 PIANP AGER LNPK OAF TRIP11 CCZ1 HSD17B8 PLGLB1 NSFL1C B4GALNT3 PMS2 DGCR6L CAT LARP6 KIAA0753 CHRAC1 GPR17 PITRM1 ATP23 APOBEC3G DHODH SMTNL1 ARHGEF16 LASP1NB MAP2K5 C6orf163 MRAP2 PDCD1LG2 YPEL3 IL7 ZNF534 PRMT7 SMS PCDHB10 ASCC3 GTPBP10 TTC14 TAF1C KIF21A CLXN ELP1 MGST2 ZRSR2 OR3A2 CAPN8 RPS23 ZNF208 CDO1 GSTT2B OR2B8 DROSHA SRD5A3 DZANK1 FXYD2 LYNX1 ADORA2B CDK3 CEP68 AGA LRRC56 TRIOBP WDR35 CCHCR1 RILPL2 ACBD4 SNX19 RIBC2 RMDN1 CAVIN3 CCDC167 ZNF507 PM20D1 SAXO5 FKRP NTPCR ANKRD65 NDUFC2 NT5C3A ZNF713 ZNF155 C1orf174 QRSL1 NARF CDCA3 TTC32 ANKRD9 LRRC19 IGHMBP2 BIN3 FANCG UCMA TMEM230 TMEM232 LRRC39 RFT1 TRPC4 BORCS7 UPK3BL1 PCBP3 CTAGE15 EFHC2 RPS18 PHACTR4 CCDC69 PTTG1IP IGSF8 GHITM TTC12 BNIP1 CD5 PRSS35 GATAD1 NUP43 ADAMTS13 DPYSL4 RPL36AL GPR78 SLC6A3 ZNF77 ZC3H8 NARS2 OSCP1 TTLL12 CHMP3 PDPK1 ZGRF1 FAM194C WDR75 MTERF4 AVEN SEC24B OXCT2 CNTLN ZNF135 UTS2B ATP7B AHI1 NAT8 FBXO6 ZNF648 DZIP1L NEMP1 FNDC10 MTHFS ZFP1 PRELID3A LINS1 CSE1L CCT3 AP3B2 DMRTA1 CYP2A7 WFDC3 BLVRA PPDPF APOL6 FKBP7 KLKB1 GPR35 SDK1 ADA2 EPB41L4A LIPT1 CEBPZ CNIH1 SPATC1L POU2F3 ADI1 CLTRN HYAL3 NDUFA10 SEC31B STAC MIF PIK3AP1 APIP TVP23A TRAPPC4 TTC4 YBEY KHDC1L WDR11 HRNR IFI27L2 UBOX5 MRPS10 ESPNL LRCOL1 INPP5B QTGAL DNPH1 ZNF90 LCLAT1 IL18BP LYRM9 SYT7 CCDC116 ACTMAP GUCA1C KIF25 LY6G5B OGFR SEMA4D RAB31 PRR4 PRICKLE4 ZNF584 POM121 NPIPA5 C15orf40 CPE PPFIBP2 SLC22A16 THOC3 ERCC3 GNMT SIRT5 MS4A14 SEC61G SLFN5 IQGAP1 FAAP20 WFIKKN1 ZNF181 AQP4 RSPO4 ENTREP1 MS4A15 ZNF454 TRMT44 SIRAL2 PSMB7 ASAH2 FN3KRP ANKK1 PSMD2 C1orf167 LAPTM4B GCK TESPA1 MCC TOR1B VAPB LONP1 CBLN3 MRPL51 CARD11 ATP6V1G2 NUTM2E POMZP3 GIGYF1 ZNF575 DNAJB12 PROCA1 DENND11 ELAC2 CCDC181 SLC6A16 CLHC1 STRN4 MUC20 AP3S2 VAMP1 RRP7A RAB40C HLA-A SPRR2B PCNX1 EPG5 ATG4B TXN ZNF112 CRYZ SNX16 YTHDC2 KLC1 ING5 STX19 TRPC4AP MX2
Column: mmc2.xlsx-cis-eQTL_results-Gene

Paper: PMC10963331
